Paper: PMC4260998
Source: Rummagene, which extracts columns of genes from supplementary tables. Genes are given as human symbols even where the study used another organism, and not in the table's order.

Column: v1.xml-Table_2-GENE
Genes (5): LCN2, DRG1, RCAN1, CD36, REG1A
